Source: Rummagene, which extracts columns of genes from supplementary tables. Genes are given as human symbols even where the study used another organism, and not in the table's order.

Genes (1124): A4GALT A4GNT ACYP2 ADAT1 ADCY3 ADRB1 ADRB2 ADRB3 AEBP2 AFF1 AFF2 AFF3 AFF4 AIMP2 AMHR2 AMN ANAPC4 ANAPC5 ANGPTL3 ANGPTL4 ANKRD16 ANKRD46 ANKRD54 ANKRD6 ANKRD63 ANKS4B ANO10 APLF APOB APOD ARGLU1 ARHGEF10 ARHGEF10L ARL14EP ARL14EPL ARL16 ARL6IP1 ARL6IP4 ARMC2 ARMC3 ARMC6 ARMC7 ARPC4-TTLL3 ARSK ASAH2 ASAH2B ASCC2 ASRGL1 ASXL1 ASXL2 ASXL3 ASZ1 ATF7IP ATF7IP2 ATG14 ATP5PD ATP5PF ATP6AP1 ATP6AP2 BACH1 BACH2 BAG3 BAG4 BAG5 BAG6 BAHCC1 BAHD1 BAIAP2 BAIAP2L1 BAIAP2L2 BANK1 BCDIN3D BEGAIN BHLHA15 BICDL1 BICDL2 BIRC2 BIRC3 BIRC7 BLVRB BMPR2 BMX BOD1 BOD1L1 BOD1L2 BOK BRI3 BRMS1 BRS3 BSCL2 BTBD19 BTD BTK BZW1 BZW2 C12orf57 C19orf12 C22orf23 C2CD3 C2orf15 C2orf42 C3orf38 C5orf22 C8orf33 C9orf85 CALB1 CALB2 CALCR CALCRL CARHSP1 CASD1 CASP3 CASP6 CASP7 CASP8 CASZ1 CBFA2T2 CBFA2T3 CBLL1 CCDC13 CCDC146 CCDC170 CCDC191 CCDC28A CCDC28B CCDC39 CCDC40 CCDC43 CCDC63 CCN1 CCN2 CCN4 CCN5 CCN6 CCNG1 CCNG2 CCNI CD68 CDAN1 CDC42SE1 CDC42SE2 CDIN1 CDKN2AIP CDR2 CDR2L CELA1 CELA2A CELA2B CELA3A CELA3B CEP131 CEP135 CEP162 CEP164 CEP250 CEP78 CFAP157 CFAP161 CFAP206 CFAP299 CFAP43 CFAP44 CFAP45 CFAP52 CFAP57 CFAP58 CFAP61 CFAP91 CHADL CHST1 CHST10 CHST14 CHST2 CHST3 CHST4 CHST5 CHST6 CHST7 CHST8 CHST9 CHTF8 CIBAR1 CIBAR2 CIMAP1A CIMAP1B CIMAP1C CIMIP2B CLOCK CLSPN CLVS1 CLVS2 CLXN CMAS CNOT10 COG1 COG7 COMMD10 COMMD2 COMMD4 COMP COPS8 COPS9 COX16 COX20 COX7C COXFA4 COXFA4L2 CPAP CREBL2 CREBRF CREG1 CREG2 CRHBP CROCC CRYM CSDC2 CSDE1 CSGALNACT1 CSGALNACT2 CTAGE1 CTAGE15 CTAGE4 CTAGE6 CTAGE8 CTAGE9 CTRB1 CTRB2 CTRC CTRL CUEDC2 CYB5D1 DAP DAXX DCAF10 DCAF12 DCAF12L1 DCAF12L2 DCAF15 DCAF8 DCAF8L1 DCAF8L2 DCK DDIT4 DDIT4L DEAF1 DFFB DGUOK DHDH DIDO1 DLGAP5 DNAAF11 DNAAF2 DNAAF3 DNAAF5 DNAAF6 DNAH10 DNAH11 DNAH17 DNAH3 DNAH5 DNAH6 DNAH7 DNAH8 DNAH9 DNAI1 DNAI2 DNAI3 DNAI4 DNAJC22 DNAJC28 DNAL1 DOK1 DOK2 DOK3 DOK4 DOK5 DOK6 DPCD DPEP1 DPEP2 DPEP3 DPM3 DRC1 DRC2 DRC4 DRC5 DRC7 DSCAM DSCAML1 DTWD2 DUSP10 ECI1 EDC3 EDNRA EDNRB EGFL7 EGFL8 EHBP1 EHBP1L1 EIF3J EIF4B EIF4EBP1 EIF4EBP2 EIF4EBP3 ELL ELL2 ELL3 EME1 EME2 ENKD1 ENKUR ENOX1 ENOX2 ENY2 EPB41L4A ERP29 ESCO1 ESCO2 ESRRA ESRRB ESRRG ETV6 EWSR1 FAM13A FAM13B FAM13C FAM162A FAM162B FAM185A FAM20B FAM32A FANCI FANCL FASTKD1 FASTKD4 FBF1 FBXL6 FBXO33 FCHSD1 FCHSD2 FCN1 FCN2 FERD3L FGA FGF1 FGF2 FIBCD1 FIBP FJX1 FKRP FLOT1 FLOT2 FOCAD FOS FOSB FOSL1 FOSL2 FOXC1 FOXC2 FOXL1 FSCN1 FSCN2 FSCN3 FST FSTL3 FUS FUZ FYRD1 GABPB1 GABPB2 GATAD1 GBX1 GBX2 GCM1 GCM2 GDAP1 GDAP1L1 GGCX GGH GGNBP2 GIGYF1 GIGYF2 GLIS1 GLIS2 GLIS3 GLMN GLYR1 GNB1L GNMT GNPTAB GNS GOLGA1 GOLGA4 GORAB GPATCH4 GPR119 GPR155 GPR156 GPR37 GPR37L1 GPR84 GPS2 GRPR GSAP GSTCD GSTT2 GSTT2B GSX1 GSX2 GUCD1 GXYLT1 GXYLT2 H3C15 HAPSTR1 HARBI1 HCN1 HCN2 HCN3 HCN4 HEATR6 HES1 HES2 HIGD1A HIGD1B HIGD1C HIGD2A HIGD2B HLX HMGXB4 HOMER1 HOMER2 HOMER3 HOXA2 HOXB2 HPS1 HPS4 HPS5 HTT IBTK ID1 ID2 ID3 ID4 IDS IDUA INHBA INHBB INHBC INHBE INO80B INPP1 INTS10 INTS12 INTS15 INTS5 INTS8 INTU IQUB IRF9 ITK JAK1 JAK2 JAK3 KANSL1 KANSL1L KBTBD11 KBTBD13 KCNH3 KCNH4 KCNH8 KCNK10 KCNK16 KCNK2 KCNK4 KCNK5 KCTD9 KEAP1 KIAA0825 KIF20A KIF20B KIFBP KLHDC7A KLHDC7B KLHL13 KLHL14 KLHL15 KLHL17 KLHL22 KLHL26 KLHL31 KLHL32 KLHL33 KLHL34 KLHL36 KLHL42 KLHL9 L3MBTL1 L3MBTL3 L3MBTL4 LALBA LAMP1 LAMP2 LAMP3 LAMTOR1 LAMTOR3 LARP6 LARP7 LBX1 LCA5 LCA5L LHFPL2 LIN37 LIPC LIPG LIPH LIPI LIX1 LIX1L LMO4 LONRF1 LONRF2 LONRF3 LOX LOXL1 LOXL2 LOXL3 LOXL4 LPL LRG1 LRRC10 LRRC10B LRRC34 LRRC46 LRRC56 LRRC74A LRRC74B LTAP1 LYRM2 LYRM7 LYSMD1 LYSMD2 LYZ LYZL1 LYZL2 LYZL4 LYZL6 MAD1L1 MAD2L2 MARCO MARF1 MARVELD2 MBD5 MBD6 MCC MCMBP MCPH1 MED1 MED16 MED24 MED25 MED26 MED28 MED29 MED30 MED9 MEIOB MELTF MEN1 METTL15 METTL22 MFAP4 MFSD1 MGAT3 MGAT4A MGAT4B MGAT4C MGAT4D MGST1 MIA2 MIA3 MIB2 MIDN MIEN1 MIMS2 MINDY3 MINPP1 MKS1 MLLT1 MLLT3 MMS22L MNT MNX1 MORN1 MORN3 MORN4 MOSMO MOXD1 MPHOSPH6 MPND MPV17L MRGBP MRPL10 MRPL20 MRPL30 MRPL37 MRPL41 MRPL54 MRPS15 MRPS17 MRPS30 MSC MSL2 MSL3 MSR1 MSTO1 MTF1 MTF2 MTHFSD MTRES1 MUL1 MUSK MYC MYCL MYCN MYD88 MYLIP MYMK MYSM1 NAIP NANOS1 NANOS2 NANOS3 NANP NANS NBN NCDN NCKIPSD NDFIP1 NDFIP2 NDUFA11 NDUFA7 NDUFAF4 NEDD1 NELFE NEURL2 NEURL4 NFAT5 NFATC1 NFATC2 NFATC3 NFATC4 NFE2 NFE2L1 NFE2L2 NFE2L3 NFKB1 NFKB2 NFRKB NHLRC2 NIN NINJ1 NINJ2 NINL NKD1 NKD2 NKRF NKX3-1 NKX3-2 NLRC4 NMBR NOL4 NOL4L NOTUM NPAS2 NRF1 NT5DC1 NTAN1 NUB1 NUDCD3 NUDT6 NUFIP1 NUP133 NUP153 NUP160 NUP188 NUP37 NUP43 NUP58 NUP88 OAF OAZ1 OAZ2 OAZ3 OCA2 OCEL1 ODAD1 ODAD2 ODAD3 ODAD4 OPN1LW OPN1MW OPN1MW2 OPN1SW OPN3 OPN4 OPN5 ORC3 ORC6 OTP OTUD4 OXLD1 PABIR1 PABIR2 PABIR3 PACRG PAIP1 PAOX PCIF1 PDCD2L PDCD4 PDE9A PDF PDZD7 PET100 PET117 PEX11A PEX11B PEX11G PEX16 PFDN1 PGAP6 PGLYRP2 PHC1 PHC2 PHC3 PHETA1 PHETA2 PHF1 PHF19 PHF20 PHF20L1 PHF3 PHLDB1 PHLDB2 PHLDB3 PHOSPHO1 PHOSPHO2 PHRF1 PHTF1 PHTF2 PIK3AP1 PITPNC1 PLA1A PLA2G3 PLAG1 PLAGL1 PLAGL2 PLD6 PLEKHA4 PLEKHA5 PLEKHA6 PLEKHA7 PLEKHM2 PLGRKT PNISR PNLIP PNLIPRP1 PNLIPRP2 POLR3D POMP POP5 POPDC1 POPDC2 POPDC3 POU6F2 PPARGC1A PPARGC1B PPP1R10 PPRC1 PPT2 PRC1 PRCC PRDM5 PRDM8 PRKRA PROCA1 PRORP PRR3 PRRX1 PRRX2 PRSS54 PRSS55 PSAP PSAPL1 PSMF1 PSMG2 PTAR1 PTGES PTOV1 PXK QRICH1 RAB11FIP1 RAB11FIP2 RAB11FIP5 RABAC1 RAI1 RAP1GDS1 RBFA RBM18 RBM45 RCHY1 RECK RELB RET RFFL RFX5 RFX7 RGN RHO RIBC1 RIBC2 RIF1 RLBP1 RLF RNF17 RNF181 RNF220 RNF31 RNF34 RNF41 RPAP2 RREB1 RRH RRP15 RSPH1 RSPH3 RSPH4A RSPH6A RSPH9 RTL5 RUNX1T1 RXFP1 RXFP2 SAAL1 SAMD10 SAMD11 SAMD12 SAMD5 SAMD7 SAMTOR SANBR SAP130 SAPCD2 SCAF1 SCAF11 SCARA5 SCGN SCX SERHL2 SERPINB1 SERPINB10 SERPINB11 SERPINB12 SERPINB13 SERPINB2 SERPINB3 SERPINB4 SERPINB5 SERPINB6 SERPINB7 SERPINB8 SERPINB9 SERPINC1 SERPINF1 SERPINF2 SERPING1 SERPINH1 SFTPB SGCA SGCB SGCE SGSH SHCBP1 SHCBP1L SHOX2 SIL1 SKOR2 SLC22A4 SLC22A5 SLC24A3 SLC24A4 SLC24A5 SLC66A3 SLC7A14 SMDT1 SMG5 SMG7 SMOX SMPD4 SMUG1 SMYD4 SMYD5 SNX16 SNX20 SNX21 SOBP SOWAHA SOWAHB SOWAHC SOWAHD SOX10 SOX8 SOX9 SPACA3 SPACA5 SPACA5B SPAG7 SPG11 SPIRE1 SPIRE2 SPOCD1 SPRY1 SPRY2 SPRY3 SPRY4 SPSB3 SPTY2D1 SREK1IP1 SRRD SSBP1 ST6GAL1 ST6GAL2 ST6GALNAC3 ST6GALNAC4 ST6GALNAC5 ST6GALNAC6 STAC STAC2 STAC3 STK11IP STX17 SUFU SUGCT SUGP1 SUGP2 SULT1A1 SULT1A2 SULT1A3 SULT1A4 SULT1B1 SULT1C2 SULT1C3 SULT1E1 SULT2A1 SULT2B1 SULT4A1 SULT6B1 SUMF1 SUMF2 SUPT20H SV2A SV2B SV2C TACC1 TACC2 TACC3 TADA1 TADA3 TAF15 TARBP2 TBC1D19 TBC1D31 TBC1D7 TBX19 TBXT TCF15 TCF20 TCF21 TCF23 TCF24 TDRD1 TDRD5 TDRD6 TDRD7 TDRKH TEC TEKT3 TEKT5 TET1 TET2 TET3 TEX10 TEX9 TFAM TGFB1 TGFB2 TGFB3 THBS1 THBS2 THBS3 THBS4 THEM6 TIMMDC1 TJAP1 TK2 TLCD3A TLCD3B TLR1 TLR2 TLR6 TMA16 TMED6 TMEM170A TMEM170B TMEM177 TMEM179 TMEM18 TMEM181 TMEM192 TMEM214 TMEM242 TMEM35A TMEM43 TMEM63A TMEM63B TMEM63C TMEM70 TMEM86A TMEM86B TMEM8B TMTC3 TNC TNN TNR TNRC18 TNRC6A TNRC6B TNRC6C TNXB TP53INP1 TP53INP2 TPGS2 TPR TRAF1 TRAF2 TRAF3 TRAF5 TRIAP1 TRIM45 TRIR TSGA10 TSPAN6 TSPAN7 TTLL3 TTLL8 TTPA TTPAL TXK TYK2 TYSND1 UBAP2 UBAP2L UBIAD1 UBL4A UBL4B UBLCP1 UBTD1 UBTD2 UQCR10 UQCRH UQCRHL USF1 USF2 USH1C USH1G USHBP1 USP53 USP54 UST UVRAG UXT VGLL2 VGLL3 VIRMA VNN1 VPS26C WAC WASHC1 WDPCP WDR90 WFS1 WHRN WSCD1 WSCD2 WTAP XTBD1 YLPM1 ZC3H18 ZCCHC10 ZFAND4 ZFYVE19 ZFYVE26 ZMYM1 ZMYM2 ZMYM3 ZMYM4 ZMYM5 ZMYM6 ZMYND8 ZNF146 ZNF260 ZNF292 ZNF316 ZNF318 ZNF410 ZNF488 ZNF597 ZNF654 ZNF768 ZNF800 ZNF821 ZNHIT3 ZRSR2 ZZZ3
Column: 427_2015_508_MOESM2_ESM.xlsx-1_158_Hs_genes_w_Mm_hmlgs-Associated_Gene_Name
Caption: genes and 968 fly genes (gene set #3 in Table 1 and Supplementary Table **S2**)  (XLSX 71 kb)

Paper: PMC4568025 (part 4 of 4)
